Paper: PMC13753672 (part 23 of 61)
Source: Rummagene, which extracts columns of genes from supplementary tables. Genes are given as human symbols even where the study used another organism, and not in the table's order.

Column: PTR-40-6154-s001.xlsx-Sheet1-Unnamed_57
Genes (1989): BCO2, MVD, ZFPM2, FARP1, ABCC3, TUBB2A, CHST3, EME2, PLAG1, MTSS1, TRPV2, C4B, FOXO6, FRK, CFAP46, PRCD, CBX7, IFI44, KIF15, NR1D1, PLCB4, LEKR1, SPACA6, SCN2A, RTL8A, PHYHIPL, TOR1AIP1, H3-3A, RSPH10B, LPAR4, WNT5A, CHD9, CHD3, ARHGEF15, STARD10, LNPEP, TCTN2, NPTN, TRIM65, KRT5, PANK3, CPLX2, B3GNT3, IQANK1, MASTL, KISS1R, PSRC1, USP49, NOX4, SVEP1, OPN1SW, ANGPT4, ROCK2, BRWD3, SSC4D, PIGH, TREX1, C1RL, SAPCD2, SLC12A2, ALDH3A1, CFAP119, PIF1, ANXA6, LGR4, MFSD2B, CENPE, AOC3, ITGBL1, SLC4A4, ARSJ, DPT, GJC2, INHA, GHR, TRMU, CDO1, PCDHGB1, MBLAC2, SYN1, SLC3A1, AP5M1, CCDC106, BACH2, SLC26A2, IL18, CORO2B, GSTM2, EHD2, PNRC1, LGALS2, LRRC55, NDRG1, PLXNB1, LRP6, FNDC10, SCRN1, STAT1, DLGAP5, RFX5, COL1A1, RDH10, TCP11L2, RRM1, TAFA2, OAZ3, ZNF568, MEIS1, ORAI3, PSD3, ELOVL6, IFITM1, MXD4, POLA1, WDR19, ESYT2, VGLL4, CSAD, CDC27, MXD3, CCDC34, RAB40B, TAGLN, NRBP2, CCND3, SMAD6, FAM20A, SASS6, NMRAL1, ARID4B, ERICH3, ACADM, WT1, MMP19, PDGFRB, LAMB2, TROAP, WNT10B, PELI2, SMC2, PKD2, HERC3, DEPP1, NANOG, SPRY1, GLIS3, PTBP2, MTCP1, GPR146, H3-5, PIGBOS1, IRF1, APBB1, SSPN, VAMP2, PAPSS2, H2AC6, CLDN2, IL1RN, PLK1, HELZ, ANGPT1, THAP2, FAM8A1, ARHGEF17, HIPK3, HMGN2, S100A1, TMTC3, NCAPG, DZIP3, TZMP1, UGCG, TIPE1, TCEA3, LPIN1, KDM6A, YPEL1, AACS, GPHA2, PCDHB14, TRIM59, H2BC18, PRRX1, ING4, SPATS1, PEAR1, CLEC11A, HSD17B7, DHCR24, YPEL4, LRGUK, RTL8C, ANXA9, TOP2B, BBS10, SPC25, CYP11B1, RDH5, POLK, AMOTL2, LTBP2, CEP290, VIM, PABIR2, LAGE3, DZANK1, GDPD2, IFT81, PCDHGA12, RGS11, IQGAP3, FHOD3, ITGB3BP, GLT8D1, ASAP1, FCGRT, CROCC2, CDC42EP2, SMC1A, CYP1B1, ARRDC3, ZWILCH, SLC8A1, LLGL2, PNISR, EVA1B, MAN1A2, LSP1, CTDSP2, HSPA12B, H2AC25, LRCH2, PARPBP, PTK2B, ARHGEF9, PCDHB7, H1-0, VEGFD, GPD1, GYPC, OIP5, NPAS4, H2BC21, CTNND1, OXSM, SNED1, ADAM33, PCDHB16, ACTG2, SOX11, EPB41L4A, VCL, CD34, AKAP13, CC2D2A, FIGNL1, IL6R, CNGB1, RFX3, PML, TADA1, PALM3, BPHL, RNF125, SENP8, FAM43A, PHF19, APPL1, VEPH1, EBF1, FAM107B, H2BC9, TRIM68, LETM2, CENPF, PVRIG, ADAMTS1, TAPBP, IRAG1, KIF5A, MIER1, VSIR, LMO4, MPDZ, NOXO1, MMACHC, TRAFD1, H2BC6, CLVS1, KMT5C, XKRX, MSRB2, DCST1, FMOD, GIPC3, SORCS1, KCTD7, ZKSCAN7, RGS9BP, SYNGR4, ABI3BP, ADCY1, MGST3, LANCL2, TNFRSF18, BNIP3L, MBP, KIZ, LY6S, VDR, FBXO48, ARVCF, XRRA1, SEPTIN11, ENAH, ZKSCAN3, NPNT, S100A4, MRC2, ETNK1, TNFAIP6, GXYLT2, CISH, NCKAP5, PLSCR4, COL11A1, LMOD1, COPZ2, DDX60, DDIAS, POSTN, SPIB, ABCA9, RMDN2, TSHZ3, GLIS2, SPARCL1, PYROXD2, TMEM67, SMC3, ADAMTS15, CAMK1D, CEP128, POLQ, IRS1, BRCA2, SGPP1, BBC3, NMI, OXCT1, TNFSF12, NFIA, ZNF260, TLR2, ZFAND1, RSU1, PPP1R12B, SMARCC2, GPC3, H4C14, ACOT11, GAS1, EDA2R, NFAT5, IZUMO4, DSCC1, DIPK2A, PCDHB11, TNRC6B, UBQLN2, GCNT3, SEPTIN7, GAS2, SENP7, DMPK, CIRBP, HNRNPR, PCDH19, RRAD, PLTP, CATSPER2, ADAMTS6, PID1, TCF4, ATXN7L1, CFAP100, TCF7L2, PCDHB6, CD80, AQP5, PEG3, OAS2, ANKRD37, ANXA1, FST, PDLIM5, MKI67, TAF9, CYP2S1, SLC46A3, BTBD8, CTSO, NHERF1, DRP2, RP2, MYORG, IL6ST, CCDC122, MMP28, SAMD10, MASP1, TNMD, DNAAF3, CCDC152, P2RX7, SYNPO2, PRG4, CCDC159, CACNA1A, SKIDA1, C3AR1, BIRC2, KIF2C, PIPOX, RRAS, RPS6KB1, PDLIM2, LRRCC1, OGT, ZFHX4, CCDC167, CDC42EP1, CAMP, LGALS9, PCDH7, NCOA2, PCDHGA2, BTG2, MAPK12, OGN, HSPA1B, MT-ND1, PRICKLE4, PROKR1, ITIH4, LURAP1L, MAB21L1, ABCG2, CIP2A, NRM, GULP1, PFKFB3, PRSS27, DENND1B, HSPA2, PCDHGA3, ZCCHC18, MAGED1, KCNN3, MECOM, TOB1, TGM2, CKAP2, ALDH1A1, GGT6, PPP2R3A, MYL9, RGS20, MEIOB, AOX1, AKAP12, CX3CL1, MAP3K14, ZBTB20, GBP7, ZCCHC24, GATD3, MCC, SIX5, SH3RF3, HTRA3, SPAG6, TMEM42, VNN1, RB1CC1, DCLK1, PTX3, SNCG, CDCA2, KMT2C, ZMYM5, CDON, TPM1, COL27A1, PRR22, PER3, PRC1, CENPP, TLR3, COX20, ADAM12, DYNLL1, SLC15A3, TNNI3, EMC9, MSRA, TRPS1, MMAB, CMPK2, PCM1, CALM2, INVS, EFCAB11, COL5A1, TOP2A, S1PR1, ODR4, PEG10, TSACC, NFIB, RNASE10, NEIL3, RND3, SGCE, RNF144B, KIF9, SIRT1, FAM227A, PARVA, DDO, ZBTB16, OSR1, HMGN3, HEY1, LDHA, ID2, KLHL28, MINDY2, SERPINA9, UGDH, EBF3, SYT11, STX1B, CASP12, CRACR2B, CYB561, PARP12, GBP4, SFXN2, TMEM260, CCDC183, HOXA6, FAM13C, IL16, ZKSCAN4, LDHB, STRA6, TMEM255A, CCDC169, BCL9L, ELAVL2, SGO1, UNC13C, COLQ, AP1S2, ATOSA, ACRBP, RMI1, LRRC51, BCL11B, ARID5B, ERCC6L2, GBGT1, NGLY1, SLC16A4, GOLPH3L, EPHX1, SEMA3B, SCUBE3, PCMTD2, DHRS4, CAVIN2, PGK1, ZFP36L1, TACC3, STK38, UBE2C, SEPTIN2, MARCKS, COL3A1, P4HA1, CBX3, CCDC18, KAT2B, PIK3C2B, ILK, TRIQK, ATAD5, GAS6, MTUS1, PHKB, ZBTB33, BRCC3, GDPD3, DOCK7, TMEM220, VPS13A, SHROOM3, CACNA1G, N4BP2, PARP14, ROR1, MGMT, ANP32A, LYSMD3, MR1, PIK3R1, SEMA3F, CCDC30, ZDHHC2, NEXN, TUBB3, GP1BB, CASK, RBM3, MEIS2, ATP1B2, SULT6B1, BCOR, PSD4, CAPS2, MTMR1, UTRN, UTP14C, RESF1, DCHS1, BRCA1, FOXO3, GNAQ, SH3BP5, RASSF4, AXDND1, APOL6, FNDC7, MNS1, BORCS8, IFITM3, SYT12, CLDN19, FAM107A, HIC1, TTC8, PTEN, HACD4, RXRA, CETN3, B3GNT8, RHOBTB3, SAMD9L, RAB3D, NUDT16, ALDH3B2, C1QTNF1, ATP6V1G2, PIMREG, NLRP2, FMR1, DSEL, SMOC2, LCA5L, ATF5, NET1, CCL20, ALDH6A1, MAN2A1, CEP70, H1-2, MTFR2, MT-ND4L, SLC10A7, OBSL1, ABCD2, MTURN, RTL1, MMP9, SLC16A3, MAGEE1, CAVIN3, LYPD6B, PPA2, CXCL12, EVC, LOX, TIGD3, MBD5, CEP89, WDPCP, ZFP14, FOXRED2, NAB2, MT-ND4, HNRNPA1, ANO1, ITM2B, TLR1, S100A11, MXRA8, GJB5, LYNX1, CAPN6, DNAJC28, P3H3, RNF150, CD46, GPRIN3, MAP2, XIAP, FAT4, PLAC8, RASL11A, MAP1A, ATL3, SYNPO, SLX4IP, MYBL1, TRIM7, ATP2B4, SEMA3C, NPAS3, WRN, FANCM, PSMB8, NUGGC, THY1, LRRIQ3, HIVEP3, HERC6, APC2, KIF18A, DNAJB13, AGT, CCSER2, GALNT4, CCDC73, SPA17, ZHX3, KRT7, PMEL, CMC4, PAPOLG, PCOLCE, SRPX2, SSC5D, PTGFR, TNFRSF9, KLHDC8A, PRELP, DLX1, PDK1, SLC25A45, ESPNL, REP15, TMPRSS6, PTMS, PCDH18, MTRFR, LY6D, MAP2K6, CCNE2, FGD2, DHX9, KAT6B, BMPER, NPFF, FGF23, ARHGEF19, FIGNL2, HMGB3, MEGF6, TCF7L1, HSPA12A, MFAP4, FGFR2, VKORC1, LARP7, CYBRD1, TMEM140, MAGED2, TTC33, STX17, ZBP1, SMARCA2, SPATA24, PCDHGB4, SLC39A13, OSGEP, MYL6, TTYH3, CHST12, RIPPLY1, CLK1, PCDHB12, FAM162A, IKBIP, IFITM2, TMEM91, DGKI, PI16, FANCI, HDAC10, RHOJ, ADGRA2, TRIL, KRT83, IDI1, KYAT3, TSPAN32, LCAT, COL8A1, GPX7, ABCD1, KDM3A, NOD1, MT-ND3, GPR88, ZFP37, TSLIG1, HNRNPM, STIL, ZFAND4, EFR3B, SP100, SNX14, NCBP2, DACT1, SRSF5, MT-ATP6, GALNT18, IL1R1, SYNPO2L, CARNS1, LSS, ALDOC, KIFC1, FOXM1, CCDC191, MELK, SLC6A7, PPBP, ADAM23, PHKA2, RBMS3, TAF9B, IFI35, ECE2, EFHC1, MT-ND2, FAM169A, ABCG8, RNF122, PPP4R3B, RMDN1, FKBP14, TUSC1, PDE4B, FAM168A, CDNF, GPC6, PPP3CA, CTDSPL, GSTM1, ADAMTS10, ZFX, TDRKH, KIF14, PLCB1, CFAP97, KIF24, BAZ2B, FBLN1, IGF2, CCN4, SAMHD1, FZD1, COL12A1, ITIH2, SNAPC5, ETFBKMT, CENPA, NR2F2, HSPB2, TMEM53, KLF12, MX2, STXBP3, RARRES2, FAS, F8, ORM2, SCARA3, COQ8A, LMNB1, CREB1, PPP1R3C, NARF, DHX58, SLC38A4, ADD1, NDC80, COL4A5, WNT2B, HNRNPH1, GLP2R, DMXL1, SCARF2, SPMIP7, ANKLE1, CBLN3, H2BC8, PKIA, ZNF318, NEMP2, DEPDC1, KIRREL3, PPM1K, NUF2, GRIN2D, MAOB, TET1, RAB7B, DNASE1L1, ZHX1, PARP9, APLP2, SPTAN1, FANCB, SEC23A, NANOS1, CAMK2A, FBXW9, LRIF1, CCNB1, COL16A1, CCDC15, FRAS1, CCDC39, ZSCAN30, SFPQ, FANCA, SERPING1, HOXD3, BIRC3, INPP1, PTTG1, CAPN7, BMPR1A, TCF7, ZBTB32, CD109, UBD, TRIM21, DGLUCY, NTRK3, CDCA3, IL6, S1PR3, ADAMTS16, CRPPA, KRT13, MN1, FCHO2, AIPL1, CCNA2, AP4S1, ANLN, TMSB10, MARVELD1, MBNL1, PPL, KIF4A, UVSSA, ARID4A, SPATA9, COL5A2, AKNAD1, VCAM1, PSPC1, DPEP2, ZMYND15, GMNN, H2AZ2, ORM1, PRELID2, CCDC28A, RIGI, SLC35G2, TGFB3, NAT2, ECHDC1, LAMA4, SPARC, TNRC6A, DIRAS2, TESMIN, TAF1, KLHDC8B, INKA2, GARIN1B, COL6A1, TFPI, TNNT3, PCDHB15, GRK5, FUNDC1, LXN, THAP6, H3C15, KIF20B, YPEL2, PHETA2, FXYD3, ARHGEF39, PSMB10, PRR5L, ZBTB4, ARHGAP20, GAMT, HADHB, RNF207, NAB1, CEP350, ACADSB, AFF3, RNF170, ACTA2, GRIA1, MSH5, RGS2, SLIT3, RECK, RYK, SFMBT2, GPR162, ZSWIM9, ADRA2A, GALNT15, JRKL, ASAP3, SULF2, MAST1, WDR6, ITSN1, PLEKHG2, ECT2, SLC25A24, PFKL, ARHGAP42, STARD4, CPED1, UROC1, ACSL3, BBS12, TSPYL4, EPM2AIP1, PDS5B, SLC1A3, RAB36, CEP192, PAPOLB, ESR2, GPR75, SLC18A1, COMP, XKR5, CCNG2, AFAP1L2, PNLDC1, JAK3, SACK1D, KCND1, CCDC81, RBKS, STARD13, LRRC17, CENPM, S100A13, PRADC1, TRIB2, BUB1, CCDC17, FGF7, MTERF2, WFDC12, LRRC4C, RSRP1, MAF, EDNRA, CD33, PNP, CLU, APLN, WDR5B, TBX15, TUBB2B, CENPK, PPM1H, GPR153, IDH1, PBX1, MTMR7, G2E3, FILIP1L, AJM1, PILRA, SSH2, SLC25A23, TST, TBC1D10C, SHCBP1, DYNC2I1, GLUD1, CDH11, CRIP2, FNDC1, GBP2, ATP6V0A4, LGALSL, PLEKHA4, KLF6, ADAM10, RAB30, ABHD18, NR2F6, CCDC62, DBT, MT-ND6, NCAPD2, ARMCX4, WNT4, ITGA2B, CCPG1, MOSPD3, BCL2L11, GMDS, LDB3, NHSL1, AGBL3, PRDX4, LNX1, KMT2E, VGLL3, KCTD21, AAMDC, LPL, SMC4, EPHB6, ACAT1, CCL11, EGLN1, FAM161A, GCC2, AP5B1, PAWR, PLSCR2, SAMD14, MAT2B, RNFT1, BOD1L1, PCDHB13, EDN1, PDE3B, ARSG, MX1, RPGRIP1L, ZFP62, SORBS2, SETBP1, ARHGAP5, ZKSCAN8, FAM171A2, RASSF2, MZF1, TRABD2B, RBL2, SSBP3, PKNOX2, CTDSP1, UBE2L6, HOOK3, HINT3, COL1A2, CENPH, TG, PRKN, KNSTRN, NREP, HACL1, MTIF2, TBC1D8B, P4HA3, BICC1, UBXN8, H4C9, CCDC148, PIGP, FHL1, IGF2BP3, PAQR8, TYW2, PIK3R3, MCCC2, IDS, LOXL1, THSD7A, MYADM, ASB13, CUBN, CCDC89, PLEKHG4, FBXW10, EPB41L2, NACC2, ARHGAP11A, ECSCR, CCDC82, ARMC2, TM6SF1, GRPR, ESYT3, INCA1, LRP2BP, TNNC1, TBC1D19, CLSPN, EPOR, EIF2AK2, PLCD1, NOVA2, GAB3, TAP1, CEP55, PCDHGA4, ASAH2, SYT13, RTL5, COL4A6, NEDD4, H1-4, PDZD2, HSPA1A, KAZALD1, MOSPD2, ANAPC13, DLK1, GORAB, CSRP1, BNC2, TBC1D9, FBXO5, BLOC1S1, CASP14, SORBS3, MYO18A, STAG2, TLR6, FEM1C, GNG11, DNAI7, TMEM176B, VCAN, FGFBP3, CPEB3, ZNF431, RAD21, DPEP1, KLHL23, TRIM6, PRR33, BMI1, VMAC, MUSTN1, SIK1, SH3RF2, PDPR, CRISPLD2, MEDAG, VWA5A, EPAS1, TMEM175, SEC16B, SETD7, ESCO2, LDB1, INPP5K, P2RX6, SUSD2, ZFTA, H2AC19, UGT1A1, CDC25C, TNFSF13, ADARB1, HMGCR, SH3D19, SNX18, ZAN, CALCRL, CCDC184, RCBTB2, CHEK1, FERMT2, TPI1, ADGRL2, GAB1, CEP112, RBM5, RUNX1T1, TGFBR3L, DIAPH3, CCDC92B, CELF5, GNAT2, SNTA1, NEGR1, DLC1, CXCL5, GALNT9, ZNF296, GFRA2, CCNB2, FAM124A, PTGER1, LIFR, EPHB3, RASL11B, SCN7A, TMEM86A, PMP22, NUAK2, STEAP2, TIGD5, GPSM1, VSIG10, PXMP4, GNA14, PHIP, NIBAN1, CCDC138, CABP4, MKNK2, SCD5, ITGA11, MGP, ALDH4A1, JADE2, IL3RA, ADAMTSL2, MACF1, GLT8D2, NSDHL, MCAM, RBAK, NUP210L, UBAP1L, CREB3L1, TLCD3B, SMIM19, H4C11, THRA, IGLON5, FAM135B, GNRH1, ITPKB, PCDHB10, LCTL, WNT6, SLF1, MUC2, HMGB1, TLE2, CNN2, TBXA2R, GLRX, GPR85, TMEM204, CTXN1, SPON2, SLC9A9, E2F7, NHS, FKBP7, IGF1, NFKB1, ZBTB1, PCDHGA9, RNASE4, LRRC46, S100G, PDCD4, RAB13, MVK, TBX18, SHANK1, YDJC, ENO1, DCN, FAM111A, TGFBI, IKZF2, LPCAT2, MIS18BP1, ITGA1, PDGFB, H1-3, FN1, CCDC8, SERTAD4, FSTL1, SESN3, STX11, R3HCC1, FOXC1, DLK2, TGFBR2, FADS2, WNK4, FABP5, GRK1, TNR, PLA2G4C, SMIM40, MAPT, PRRG1, MYLIP, DNAI4, SMCO3, AMIGO2, RGS4, THSD1, ULBP1, ITGB4, FSCN1, MT-ND5, SERINC4, PGM2L1, SKA2, STON1, TMEM17, CDKN1B, SLC2A13, MYLK, CCL17, SLC38A6, GNG2, RACGAP1, HMMR, PITPNM3, DRC8, ENPP3, KANSL1L, AP3B2, HMGCS1, KLHL33, PLXNA2, NCALD, FAM180A, ATRX, CNOT6, NCAM1, PLEKHF1, TRPV1, GBP6, CD248, TMEM119, DNAJB4, CDH2, HOXA3, TFB1M, TEAD3, CAMK2B, HOXD4, SMARCAD1, FXYD1, PCDHGB2, PDE4D, FGD3, SETD2, ZBED3, UPF2, PPIC, FKBP1B, IGFBP6, NDUFV3, ISM1, GOLGA1, ATOH8, KIF23, PAPPA, PIK3IP1, ACTA1, RNASEL, ZFP41, NOL4L, STYK1, SLC7A3, ABCA4, APOH, PRUNE2, NEU3, SRR, ANKRD35, ZCCHC7, NUAK1, TTC28, EEF1AKMT1, TSGA10, PREX2, GRK4, GNG12, CACNB4, TENT5B, ABCB11, HEG1, APOBR, LFNG, NOTCH1, NYNRIN, PRICKLE1, IGF1R, RNF135, CPAP, ADHFE1, UPP2, THBS1, NDN, SLC5A9, VEGFC, PDP1, SCN10A, FHL2, MID2, ZBTB8A, USP18, ABCA1, PYGO1, CYB5A, ZGRF1, CKAP2L, FARP2, ARHGAP18, KRT17, CYP39A1, ADD2, STRIP2, RNF144A, BMPR2, ABLIM1, RFX7, NEK8, NUSAP1, KCTD9, MRGPRF, KALRN, DEK, CAPNS2, CRBN, CALML4, TBC1D32, MPP7, BBS9, RAB11FIP2, AK3, NWD1, MTO1, LCT, TMEM35B, KNTC1, MID1, SP3, ARHGAP23, SQLE, IFT74, H2BC4, LRRC56, CDKL2, PLEKHH2, TLR7, SH2D3C, RALGPS1, SPTBN1, KIF11, HYKK, CAPN5, TRERF1, FAM229B, NFATC2, DNASE1, ZZEF1, WDR72, ZNF292, KATNAL2, BIRC5, RADIL, ADAMTS2, FBXL22, ATP11C, IRGM, STAT2, PTPRF, NFIX, ZRANB3, IFT22, MSRB3, GLI3, CELF2, AHR, C1QTNF6, KANK2, SVIL, SPATA33, PTN, CXCL17, CIT, GLIPR1, BMF, CAV1, ABHD15, GSTT1, TMEM176A, CCDC28B, DTX3L, CP, CRIM1, CXXC4, CFB, CCDC74A, NR3C1, RASGRP3, KCTD14, EPHA4, GLS, CDKN2C, PLEKHA2, BTD, ACAT2, ANKRD55, PTCH1, SMC6, IRF7, MFAP5, MTHFR, GRAMD2A, ARRDC1, TMEM86B, LGI4, ARHGAP28, RTP4, CENPL, CCNG1, ARHGAP21, SPATA2L, EEIG2, CYP7B1, DOK2, RBM20, STAP2, HOXA2, TCF19, MAGI3, NHSL2, DRC10, CNTLN, CEP68, TNRC18, PDE7A, RBBP9, GPER1, SLC15A2, NXPE4, SPC24, THOC2, KIF20A, CRYL1, JUP, PCLAF, CPEB2, RERG, EMC2, TCTA, TNFRSF14, CLDN9, RAD51AP1, OLFML3, HSF2BP, SAT2, SULT1A1, SFXN4, CRELD1, MT-ATP8, ACBD5, PGBD1, CCDC88B, PRDM11, ERCC6L, ARHGAP29, TCP11X2, FZD2, KRT19, TRPM6, HP, PKP2, ULK2, KBTBD7, SPIN4, GJA5, DAG1, GPSM3, SFRP2, DRAXIN, RBP2, MORN2, TMEM14A, CDC20, RNLS, TRIM23, AMOT, ERBIN, TRIM43B, SYNC, HGF, TBL1XR1, CSGALNACT2, CNEP1R1, CDKN3, SLC35F3, SMARCA1, H3C14, ADAMTS9, KRCC1, C2CD5, CDHR1, STAG1, DCHS2, OMD, CITED2, OSCP1, PDGFC, CREBRF, HSPG2, ARHGAP31, SUGCT, ANKRD42, PRODH, MYO9A, MANEA, HAUS3, BRDT, FMN1, SARDH, PRSS23, COL28A1, ISLR, ASPM, KIF26B, GDPD5, TTK, IFT80, C3, MIGA1, MOV10, CLIP4, SYN3, FLT3LG, UBA7, ARHGAP19, TXNIP, BBX, PCYT2, CCN5, MATR3, SEPTIN4, TMEM44, NEK7, PROX2, STEAP4, TICAM1, LRRC75B, CD38, ASPN, CTDSPL2, CYB5R3, WDR13, PLXNB3, ATG16L2, IFTAP, SAMTOR, SH3BGRL, KCNRG, BRIP1, CYB5R5, GANC, SKA3, KRT15, CCAR1, ARRB1, B3GALNT1, CRIP1, HAS1, GEN1, FMO5, CDADC1, CCDC90B, ARID2, NAALAD2, LPAR1, RCN3, ZNF235, DECR2, POP1, BCKDHA, ACTN3, KBTBD8, DOCK1, LPP, UBTD2, LVRN, CPLANE2, MSMO1, ZC2HC1A, NOTCH3, CFAP69, SFN, TGFB1I1, CLDN15, NPY1R, CASP8AP2, BICDL1, ACY3, PSMB9, PDK2, GPR173, COPS2, EPHX2, NAALADL1, S100A10, HTRA4, ZC4H2, EGF, PHEX, MAP3K1, ALPK1, SARM1, BUB1B, JARID2, BAHCC1, MMP2, BBS1, ABHD14B, TMEM184A, LBP, TNS2, RGS5, CALHM5, DNHD1, HAS2, GPC4, DHCR7, LZTFL1, NXF3, RIN2, LYRM2, PCDHB8, CREB3L2, EPM2A, AKAP11, FBLN5, GLYCTK, DOCK11, SAP25, LYSMD4, ANKRD44, THPO, ASPA, ADAMTS12, CFAP210, PON3, TFDP2, TSC22D2, KLF8, SIAE, ANG, FAR1, SSBP2, EIF2A, CYGB, KLF2, PLAC1, RPS6KA5, TUBA1A, KNL1, HDGFL3, NOL3, KLHL18, FUZ, SYNM, EPC2, PCYT1B, COL6A2, HEXIM2, ADGRD1, TSPAN17, NTN3, NHERF2, PANK1, PGGHG, PMVK, TMEM278, MEGF9, RINL, SELENOP, CERS4, KLHL10, HYLS1, ENG, EMILIN1, RNF103, RBM43, CNGA2, PRR11, ICE2, PPP1R13B, HMGN5, PHF14, MYL4, H2AX, RTL8B, REV3L, METTL27, LRR1, PCCB, APOD, IMPG2, STMN1, PROB1, PRRX2, ASB4, FBN1, AHDC1, ADAMTS5, ACSS2, MAML2, EFCAB3, CARD6, BNIP3, XPA, CAVIN1, EML6, ATP8B2, RAB3IL1, SCARA5, ODAD1, HMGB2, UPK3B, CHPT1, LOXL2, ADGRE5, TET2, CCDC80, XAF1, PCDHB9, C8G, SHPRH, BGN, LASP1, SPON1, ZMAT1, SESN1, FAM114A1, NRP1, GBP3, NPR3, SLC16A5, FBXO32, ERAP1, SLC7A7, PNMA1, ADAM22, RBMX

Column: PTR-40-6154-s001.xlsx-Sheet1-Unnamed_58
Genes (1618): DHTKD1, DOCK9, XRCC5, MTFR1L, PSMD3, RUVBL2, SEC11C, UBTD1, HGSNAT, PRRG4, SFXN5, FOXN1, KCNH2, CHD5, THUMPD3, CPT1B, CHKA, WDR7, HCCS, MRPL22, CTSA, SORCS2, TBKBP1, RAD9A, FOS, MRPL16, CCR1, LIMK1, CIART, C2CD2L, CHAC1, SMIM26, NEK10, NOP16, PARVG, FHDC1, EFL1, TRIM66, FGD6, PIEZO2, TECTA, NME1, CYTH4, ANKRD61, DNAJA4, SLC16A10, RAMP3, CALR3, PARVB, ETS2, CCNE1, BLTP3B, CYP1A1, ADPRH, PRMT7, PRTG, TSPAN12, KLK6, MYO19, HECW2, ATP6V1H, TCIM, COX10, RABGGTA, NSUN2, KCTD13, ALS2, TAF7L, RENBP, MOAP1, SAMD8, HTRA2, CREB3L3, ELFN1, MYL6B, LPCAT4, LTA, PDGFA, CNBD2, MTBP, ASCC2, AMFR, CLCN7, NEIL1, LIG4, CASTOR2, MAP2K2, DUSP9, DPY19L1, EPG5, NGDN, HMGCS2, LRRC8B, COL17A1, RPUSD3, ST6GALNAC4, TXN2, RFLNB, MTFP1, COBLL1, PDLIM1, SLC1A2, DNAJC2, MMP13, UBR4, UBE3C, HGH1, STBD1, KCTD4, NIP7, PSMB3, SLC20A1, UBASH3B, HSDL1, RPUSD2, KLK7, ACOT2, SMIM3, NPHP4, N4BP3, RAB11FIP1, RPTOR, TXNRD3, ALG1, PPP1R3F, CFAP298, FAM171B, FAM220A, SLC52A2, RAD23A, SQOR, GET3, PSMG3, P2RY2, ABL2, SHMT1, TAF6L, YJEFN3, STC2, PRXL2A, SRPRB, TIGIT, TMEM81, CRYAB, COA7, CBARP, MRPL10, L3MBTL2, PTGS2, F5, EXOSC4, COQ5, IL12RB1, ACOX2, TTLL1, MED22, OTUD3, SCARB2, CSDC2, DCUN1D3, RECQL4, CERS3, ANGPTL2, FER1L6, RAI14, FAT2, HR, MOCOS, CELSR1, ITGB2, PALS2, LAMC2, TRMT61B, REEP6, BAG1, RBM19, PLD3, ARID5A, LCP1, CNPY3, LSMEM1, SAMD12, CDCP1, GRWD1, TCIRG1, SLC1A7, ARPC5L, FOXF2, UTP20, AKAP6, TMEM150A, SLC40A1, SLCO4A1, NLE1, COPRS, SACK1E, PDPN, VWA3A, PSMC2, MARK3, SLC41A3, PRDM9, NABP2, DGKD, LRP2, GSTO2, EXPH5, RAN, DMKN, LRP8, ACSL6, NINJ1, MCRIP2, ANGPTL6, CNDP2, LRRFIP1, DEPDC7, CBR3, SEMA6B, SDHB, GRN, QDPR, GCLC, MINK1, OAF, OGG1, GNS, PSMD14, WFS1, SQSTM1, ARHGAP24, ITGA8, FMNL3, LAYN, RPN1, CCDC40, PLEKHG6, GDAP1L1, WFDC3, SRC, PHOSPHO2, MTMR10, RARS1, ERCC1, PODXL, SLC45A3, LPIN3, PLAUR, DGAT2, WDR36, BCL2L15, PPAN, WIPI2, GRHL1, GCHFR, PFN2, UTP23, PIGW, ARL4C, KRT8, HRH1, LAMP1, BPGM, MCU, ADAMTS7, CSF2, ZBTB21, BCAT1, SERPINE1, TSPAN18, UTP18, GPATCH2L, CD24, CCR7, LRP12, CERS2, PPARGC1A, NDUFAF5, RELL2, SLC29A2, TOMM40L, MINDY1, SLC15A4, ZNF697, SLC22A23, DYRK3, PDCD2, HOMER3, EIF3B, PHB1, AKNA, PACC1, CMSS1, PDZD7, SENP3, SERP2, SGSM3, LTV1, PRELID3B, SPG21, PRSS16, CCDC85B, PEX16, TRIM69, PCOLCE2, FKBP4, KLF10, CITED1, NOL10, COMTD1, INTS11, RANGAP1, POLR3E, BRI3, PFKFB4, HVCN1, ALKBH2, GTPBP4, VPS26A, DNAH10, COTL1, ZSWIM1, DOHH, PLEKHS1, GPN2, RGS17, SETD6, ATAD3A, NEO1, DDRGK1, TMEM147, NECTIN2, PLB1, BCAR3, SLC3A2, SMCR8, NARS1, FSD1, PWP2, CTH, PSMD4, DERA, ATF1, CTSH, PNPLA2, NXPH4, MED28, KAT2A, CSRNP1, ALAD, GFRA1, TECPR1, CYP2U1, NIPAL1, DENR, MDH2, PSMC4, CCDC107, ATF6, ATP6V0A2, HYAL1, IRAK2, CCBE1, NCKAP1L, MRTO4, MTRR, ZC3H8, SGTB, LCP2, SLC35B1, SERPINF2, ABTB3, COQ10B, POLR2H, COASY, SLC39A11, MRPL45, MED8, GCN1, COL6A5, TGFB1, NOA1, UPP1, MDN1, RIOX2, RPS19BP1, CTSL, OSGIN1, NAA25, RRP9, DENND2D, GADD45A, EMP2, TNFRSF21, ALS2CL, WDR12, UFSP1, STOM, ABCB6, SLC16A1, GFER, ANPEP, RHEBL1, LMTK3, RUSC2, MRPS18A, AARSD1, SLC25A5, ZFPM1, PSMD1, HAGH, SLPI, PUSL1, EEF1AKMT4, TRIM37, SLC39A6, NFKBIB, CIB1, VMA12, SGF29, PLPP2, MIEN1, ATP1B3, SRXN1, HOXB4, BTBD10, DGKH, B3GALT6, SMAD7, PTGES, PAQR3, ZDHHC14, TRNP1, SLC38A12, CRY1, B3GNT2, UQCRQ, EEPD1, NHP2, RASSF5, CMYA5, ASNS, TENM4, SLC10A3, SHMT2, VAV3, LINS1, MCOLN1, DOK7, GSR, ABCC1, MREG, BPIFC, TIMM50, CEP76, SNX30, FTL, PAX8, OSTM1, TACC2, SOCS1, NGEF, FDXR, CHRND, CDT1, COL7A1, NECTIN1, MARCHF10, NAV3, CNGA3, UTP15, CDH17, CABP1, ELFN2, NHLRC3, MPI, GEMIN5, SLC25A28, KLC3, SLCO2A1, SLC17A5, RRS1, GLRX5, MEP1A, DNMT3L, RMP64, CLDND1, ECM1, ITGA7, ARFGEF2, PLEKHM1, DUSP5, CSF1R, TRUB2, CERS1, ENKD1, ERCC8, LY75, PLEKHA3, PLA2G4A, DNER, ITPRIP, NPPB, SHTN1, DLGAP1, CARS1, ABTB2, PPFIBP2, NFKBIL1, GML, OPN3, HNRNPAB, TCN1, CTSD, DHX29, NUPR1, EPHA2, WASHC5, ITPA, IL18RAP, LGALS8, GSTA3, CEACAM1, SH3BP2, NPLOC4, WDR73, PSMB6, UCHL3, FOXL1, RRP12, CD300A, ASTN2, SHKBP1, CIMAP1C, DDX27, ITK, OLFM1, ICA1, GRHL2, TXNRD1, SLC25A37, HSPBAP1, CDH5, POGK, RDH13, MARS1, MEGF10, BID, TAS1R1, WDR74, CSTL1, ATP1A1, IL11, SLC14A1, NKIRAS1, UBE2F, NOC2L, PPP1R15A, PIP5K1B, TCN2, SERPINB10, HYOU1, PPA1, ARIH2, CAD, DUSP28, EXOSC1, GNMT, FASTKD3, RASGEF1B, PRDX1, ALKBH7, ATP6V0C, SLC19A1, TRMT6, KRT80, EEIG1, SLC35E3, TYRO3, CD177, TIMMDC1, MAFF, LRRC4B, STK39, SOAT1, TMEM132A, RNF43, EPS8L2, HMGA2, B4GALT7, CLPB, VGF, CD93, SLC39A2, MTLN, ATF6B, SELP, PLCB2, SOAT2, RND1, TTC13, FOXC2, SDAD1, QTRT2, ELOVL4, BCL6, HEPHL1, IL4R, BCCIP, AIG1, EIF3D, ADI1, TWIST2, CFAP161, BRF2, ABCC4, TAF5L, GSTA4, AFG3L2, AVPI1, CDPF1, FLRT3, CTU2, ALPL, SEMA5A, TMEM120A, EIF1AD, TNFRSF4, WDR18, PNO1, NUBP1, EXTL1, MTCL1, CTNS, PRPSAP1, GLYAT, ACKR2, PARD6A, FARSA, STN1, ENDOG, NAV2, TADA2B, MEX3B, FNDC9, PRDX6, RPL7L1, MYO10, TMEM151A, GRPEL2, THYN1, SYT17, ARV1, MRPS24, DUSP1, NR4A1, GBA1, CGREF1, CRELD2, BOP1, MFSD6, CYCS, GPATCH3, IFRD2, PTPRN, LYSET, MRPS34, ZPR1, MAD1L1, ARHGEF4, PWP1, EREG, OSER1, HILPDA, ADAM8, COLEC11, POP7, ATP6V1F, SEMA7A, PLAGL1, KDSR, AQP3, COX5A, ANGEL1, COX6A2, HSPH1, FRMD4A, USP39, POR, TINAGL1, TRIB3, TRMT61A, RIOX1, INIP, LRRC59, ALG2, BPNT1, LAPTM4B, ERN1, ACOT13, CYP26B1, TMEM74, PSMB5, NCS1, KCNH1, ENTPD5, NOL6, PTRH1, NR2C2AP, GGCT, NMT1, TCF23, ABITRAM, LGALS3, ABHD6, GREM1, TFRC, NDUFAF4, CDR2L, GSTA5, CD14, WBP2, STAC3, GPC1, FUCA2, RHBDD1, PLA2G12A, SLC41A1, ABR, PLET1, CPOX, ESD, TPST2, ARC, PHLDA1, NEURL3, TLE1, LHX6, IFRD1, AMPD2, DDX31, DAB2, SPRED2, SLC16A13, CLUH, KPNA1, UBAC2, OTOG, PPP1R3E, RND2, RNF157, ENPP4, PRPF4, INAVA, VAC14, DDI2, UNC45A, QPCTL, H2AJ, DUSP6, PDE1B, KCNJ12, KLHL21, TMEM120B, PFDN1, POLR1E, RAE1, MRPL52, CADM4, UTP14A, PHOSPHO1, LANCL3, UVRAG, LETM1, SLC26A11, KANSL2, CD40, IVL, ZMYND19, WDR70, PTGS1, PMM1, POLR2G, PTGES2, DRC9, ARHGAP44, TARBP1, SGMS2, SAT1, MROH1, LAP3, PPARG, PEX11A, DUS1L, ADAM17, ATP6V1G1, PSMD7, RNF183, SLC27A1, DND1, ABCC2, ABHD1, GLUL, HSPE1, HAL, PPARGC1B, SMYD3, BLOC1S4, EIF3G, ALPI, STAM, DNAJB11, IQCK, ABHD3, GPR137B, TNFRSF12A, NOC4L, SLC67A2, CEBPB, TOMM70, OPTN, LEMD2, HHIPL1, PUS1, NEDD4L, PSMD11, PKP3, DHPS, MRPL12, TNNT2, SCG5, VPS37B, CD63, TRPV3, GPS1, DISP2, MMP10, DPP7, ORAI1, STX3, TRAF1, NCEH1, PVR, AHCY, CDSN, TAF10, ABI3, CAMKV, TMEM185B, OLR1, TMEM158, RBPJ, BAX, MLKL, ARL11, GNPTG, NOCT, NEU1, DNAAF5, FOXK2, MANBA, DDIT3, TES, GPR149, HIPK1, MRPS10, SPNS1, CSPG4, GJA1, E2F2, NXT1, PLK3, SAXO4, BTC, BDKRB2, RPS6KA1, ABCD4, SLC38A7, EPB41, SLC25A25, UNC45B, ETHE1, SENP5, LGI2, GCLM, CNBP, POP5, SLC61A1, AQP8, RRP15, SIRAL1, TMX2, FMNL1, HMGXB3, ALOXE3, TMEM126A, ABCF2, RRAGA, GGA2, PSMD5, FXR2, RHOC, TBCB, NOC3L, C1QBP, NOMO1, RIPK3, ATG9B, TIGAR, MFSD2A, GDPGP1, SRGAP1, AMPD3, TMEM38B, SLC20A2, DUSP2, STARD3NL, METTL13, CD68, HMOX1, ECEL1, CBR1, SMG5, MARK1, SLC12A9, GPAT3, UBE2T, UCN2, RBM38, EZR, FGF18, PDIA4, MPHOSPH10, GAREM2, LIPG, FEN1, AMDHD2, EMILIN2, MSLN, CCDC124, RPS6KA2, MEAK7, RAB15, DYRK4, ZBTB18, GRIN3A, ARG2, ATF3, EIF6, CSTB, ICMT, SEMA3G, NAPB, YARS1, MAPK6, XYLB, MSH3, DDX41, TBC1D16, MFSD11, TOMM40, QRSL1, PKN3, SLC25A33, CYC1, MTM1, COL18A1, SCO2, SLC7A11, EEF1E1, NPM3, KCNK3, ETV5, TAFA5, CLPP, DNASE2, SERPINB2, BLVRB, TAMALIN, TIPARP, TENT4B, MYCL, SLC16A11, PIP4K2C, ETV4, NPC1, SLC30A3, CTSW, IL18R1, CTSB, FGFRL1, DNAH6, ABCB9, HTR2A, PPRC1, OSGIN2, LRRC8C, RAD51C, HBEGF, SURF6, PI4K2B, HOMER1, PFDN4, SDHAF1, IL1A, DNAH2, FLCN, ACP6, RCOR2, ARHGAP22, EAF1, NCBP1, TGDS, ALG3, SMURF1, OIT3, RPP40, GALM, TMEM160, PNKP, ATP8A2, XDH, UQCC2, NOLC1, ATP6V0B, MTHFD2, NOL11, TM4SF1, PSMD2, LRRC8D, CYFIP2, GPRC5B, ALKBH4, SPRYD7, WDR55, ASPSCR1, NOL9, RGS16, FAM110C, RAP1GAP, HKDC1, NUDC, TMEM154, PGAM5, MFGE8, ACCSL, PDCD11, RUNX1, GHITM, KLK10, CCT3, SEC23B, MYLK2, PSME3, MYBBP1A, CHCHD4, LDLRAD3, CD300LB, POU2F2, NUDT6, ANGPTL4, NABP1, ZXDA, MAP2K3, LGMN, SHANK2, NOP9, SLC4A7, MRGPRE, GTF2H4, RELT, VWF, PSPH, POLR3A, DCTD, RITA1, PTPRE, WDR46, SHQ1, MAK16, WARS1, GALC, ZCCHC4, TEAD4, MCM2, MTHFD1, PPM1G, YRDC, BATF3, PTPN21, SLC35F6, AHCYL2, NHLRC2, LEPROTL1, SLC25A39, GCH1, GNPDA1, KCNMA1, DCUN1D2, GARIN1A, PLA2G7, TDRP, THOC5, LAMA3, AFG2A, METTL22, VASH2, PIK3R5, SF3B4, HDAC6, MTDH, TMED1, MAFG, NBL1, ASGR1, LYRM9, SLC11A2, HAPLN4, ELMO1, SLC6A9, STARD5, AARS1, NIPAL3, WNK3, PDCD2L, FITM2, SOX9, RASAL2, SEMA4B, HOOK2, TBC1D8, PPCS, FASTKD4, NQO1, SLC35F1, NLK, GPT2, TUT1, ODC1, DCUN1D4, BFSP1, OSBPL2, EFHD2, UBAP1, TCOF1, PRAG1, TMA16, SLC25A19, RTN4IP1, BAMBI, ARID3B, TDP1, GDNF, HDHD5, SERP1, TTC39C, MSANTD3, GDPD1, RRN3, HEXB, CLCN5, SAYSD1, PTPN22, MYOF, TXNL4A, HSP90AA1, DHX37, EPS8, ERLIN1, CYSTM1, CREB5, RNF11, FXYD5, HTATIP2, DDX21, IGSF9B, SIRT3, TBCEL, MMP3, THAP4, PARD6B, HMGA1, WDR3, DTX4, EMC6, NARS2, TMEM184B, GREB1, DUSP3, DCAF15, CTSK, CHCHD10, TOM1, LONRF1, LYST, TBC1D2, MUS81, ADCY7, GSTA1, TAF4B, DNAJC22, LCK, IPMK, ANKRD9, PCID2, SHF, SRM, HDAC4, SPHK1, SGPL1, ETV1, DERPC, TIMM13, INSYN1, MYH11, KLHL41, EXOG, GPRC5A, NUP93, UTP4, DKC1, ATP6AP2, TTC12, PDXP, HEXA, FKBP11, LIF, MRM3, LYAR, MRI1, SCRIB, MSMP, ATP6AP1, THEM6, LPIN2, CCNO, BTG3, HAX1, SPP1, ADSS1, KLK9, GSTO1, BAIAP2L1, HSD3B7, STRBP, DUS2, PRKG2, GRTP1, ATP6V1C1, HSPA4, ATP6V1B2, RAB21, PHGDH, SLC22A4, PRDX5, DNAJA3, PRR7, CHCHD1, RNF149, COG1, EFNA1, YAF2, PPARD, P2RX3, RASGRF2, FTSJ3, MEGF11, GRPEL1, TYMP, RELB, OSTN, ZC3H10, CLN8, SIPA1L3, MACIR, IGFBP4, SLC37A2, SYT7, NES, ANKRD33B, FAM50A, AMZ1, SLC26A6, MRS2, HSPB8, NIF3L1, SLC66A1, GTF2H1, BDKRB1, CDC34, BTG1, JAGN1, FAAH, BNIP5, FGF21, NYAP1, ATP6V1D, PHC2, COX18, OGDH, ATP13A4, RAB37, SNX11, CDK20, MYOM2, FGFR1, NLRP3, MIEF2, PTPN5, MLX, IER3, SERPINI1, PSMC5, WDR75, ITGB7, EIF5A, PLEKHO1, USP10, SPRY2, DAGLA, PRKRIP1, VPS8, LMTK2, WHRN, TMEM192, SURF2, CHD7, TSR1, TMEM171, TNS4, GOT1, RAB5IF, KAT14, CISD3, RPP14, TBL3, URB1, ENPP5, DDX18, PPIP5K1, ORAI2, FNIP2, MRPS6, SLC35H1, CEP85, ZFHX2, MEF2B, THOP1, NCKIPSD, TUBA4A, CNKSR1, CTSZ, PINX1, APBA3, POLR1B, CD53, SBSN, DLGAP2, TEDC2, TALDO1, MANF, ATP8B4, AMIGO1, CREG1, PPT2, VPS11, ACAA2, IL33R, CSF3, RAB43, CCDC22, MMP15, FTH1, RRAGC, LRRC27, BRI3BP, EIF4EBP1, DDX54, ATP10D, POLR2E, PRMT3, SAP30, EVA1C, THBD, CNNM4, PLEKHM2, CLPTM1L, UAP1L1, NKAIN1, NT5DC3, TANC2, ORC2, GSDME, PRSS22, RNASEK, ADAM19, SINHCAF, CRYBA4, CHUK, GLA, TOR2A, PCNX4, PROCR, DHRS3, TLCD2, SLC6A8, AEN, IPO4, DHX34, GAA, MFSD1, CFAP74, CLN5, FRRS1, DUSP12, INSL6, STX1A, NXPH3, ITPRID2, ZFAND2A, SPIRE1, ANKS1A, CHST11, ACSBG1, SLC39A4, TOMM20, ALDH18A1, BCL2L1, LGR6, TRAPPC2L, NOP56, BOK, KCNAB3, CRCP, KRT14, HSPA4L, SLC4A8, CFAP184, ARHGAP45, SLC5A6, FNDC4, FEZ1, PRKAR1B, RBPMS2, CTDP1, SPRING1, CCDC51, IFITM10, SLC48A1, GSS, ITPRIPL2, TGIF1, BUD23, ATG16L1, CDK18, TTLL7, ERC2, SSTR5, SIX4, BOLA1, DPH2, SPRY4, SPTBN4, FOSB, SMOX, ORMDL1, MINDY3, SLC46A1, FAM53A, LRPPRC, RCC1L, MRPL41, ECSIT, ITGB1BP1, TIMM10, SH2D6, CDKL3, PYCR2, TMEM268, NDFIP2, EIF5, TNFAIP2, LRRFIP2, SEPHS2, DUSP10, CD274, NR1D1, IDE, AKIRIN1, B4GALNT3, MVB12A, KCNJ14, SEMA6D, FCSK, HPDL, SLC43A3, AFG2B, ALAS1, USP31, ATP1A3, F8A1, MMD, ACSL4, SLC12A8, HK2, GPR84, PIAS4, KLC2, RAP1GAP2, MED27, NDUFAF6, MRPS18B, PFAS, ADGRA3, XPOT, NFATC2IP, EIF2B3, SLC2A1, SBK1, TMEM202, KCNN4, ABHD12, PLIN2, DUSP4, DNPH1, MTRES1, TMEM179, SLC11A1, CYB5R1, FARSB, NAGPA, ATP6V0E2, CCDC86, CLPTM1, ADORA2B, XPO5, GTF2IRD1, PTTG1IP, PLEKHB2, OGDHL, PTPRU, HAVCR2, HIVEP2, LRRC24, CD44, FABP4, TOR4A, CIAPIN1, SRPK1, PADI2, ANKRD66, PHF5A, LMNB2, FAM20C, TMEFF1, CDH23, PCGF6, PUS7L, ABCA5, WNT9A, GALNT11, RAB33A, ZSWIM7, EGR3, DOT1L, HTRA1, TTLL11, TEX2, TRIM29, AARS2, SERAC1, AMD1, TSFM, RHPN1, IL36G, LRP10, TMEM201, VAT1, ACADL, RCC1, UTP25, TADA3, BBLN, EPPK1, BYSL, ELAC2, MICU1, ENTPD6, RAB20, FOSL1, SDCBP2, PLEKHH1, UBL3, NUFIP1, MOK, PARL, NOP2, SLC8B1, HEATR1, ZNRD2, TRIM36, KLF5, KRT6A, CCT7, CLBA1, GLMP, ADGRF5, GSTA2, MRPL38, DGKE, DUSP16, MCTS2, NAT9, PLP1, CMTR2, NAGLU, ADRM1, HELQ
